Paper: PMC8565016
Gene lists read by software from the paper's tables and supplementary files (Rummagene). Names were converted to human gene symbols, whatever the organism studied; row order is not kept.

Column: 12864_2021_8103_MOESM1_ESM.xls-Table_S2-Unnamed_17
Caption: The association analyses revealed a total of 62**1**  Additional file 1
Genes (37): ABCC9, AEBP2, BCAT1, BHLHE41, C2CD5, CACNA1C, CAPZA3, CHPT1, CMAS, DERA, EPS8, GOLT1B, GYS2, IAPP, INTS13, IRAG2, ITPR2, KCNJ8, LDHB, LMO3, MGST1, PARVB, PDE3A, PIK3C2G, PLCZ1, PLEKHA5, PPFIBP1, PTPRO, PYROXD1, RASSF8, RECQL, RERGL, SLC15A5, SLCO1A2, SLCO1C1, SOX5, ST8SIA1

Column: 12864_2021_Article_8103.nxml--Gene
Caption: Table **4**  Contributions of six SNPs in genes potentially related to the total integral intensityPLCZ1ITPR2IAPPABCC9KCNJ8CACNA1C
Genes (6): ABCC9, CACNA1C, IAPP, ITPR2, KCNJ8, PLCZ1
